Paper: PMC4477659
Gene lists read by software from the paper's tables and supplementary files (Rummagene). Names were converted to human gene symbols, whatever the organism studied; row order is not kept.

Column: supp_gkv429_nar-00043-a-2015-File008.pdf-5-Gene
Caption: SUPPLEMENTARY DATA
Genes (16): STXBP5 USP5 ANXA7 PDLIM5 MAP4K4 TUBB MFN2 TPM2 MTDH LIMCH1 MACF1 PKM GLE1 TCF12 PTBP3 CRYZL1
